Gene lists read by software from the paper's tables and supplementary files (Rummagene). Names were converted to human gene symbols, whatever the organism studied; row order is not kept.

Genes (6): TGFB1 ARSA COL4A4 CCDC97 MMP15 PDPN
Column: jasn-36-48-s002.pdf-14-Gene

Paper: PMC11671039
